Paper: PMC7828344
Gene lists read by software from the paper's tables and supplementary files (Rummagene). Names were converted to human gene symbols, whatever the organism studied; row order is not kept.

Column: nutrients-13-00210.nxml--Transporter
Caption: some interesting data on IHC staining of Mg2+ transporters on paraffin-embedded tumoral tissue sections (**Table 2**)  Expression of Magnesium transporters using immunohistochemistry (IHC) in some digestive cancers based on The Human Protein Atlas dataTRPM7MAGT1SLC41A1MRS2CNNM:CNNM1CNNM3CNNM4
Genes (5): CNNM1, MAGT1, MRS2, SLC41A1, TRPM7
